Source: Rummagene, which extracts columns of genes from supplementary tables. Genes are given as human symbols even where the study used another organism, and not in the table's order.

Genes (1570): AARS1, AASDHPPT, AATF, ABCF1, ABHD11, ABHD12, ABRACL, ACAA1, ACAA2, ACADM, ACADVL, ACAT1, ACAT2, ACBD3, ACIN1, ACLY, ACO1, ACO2, ACP1, ACSL3, ACSL4, ACTA1, ACTA2, ACTG2, ACTN4, ACTR1A, ACTR1B, ACTR2, ACTR3, ADA, ADAR, ADNP, ADRM1, ADSL, ADSS2, AFG3L2, AHCTF1, AHCY, AHSA1, AIFM1, AIMP1, AIP, AK2, AKR1A1, AKR7A2, AKR7L, ALDH18A1, ALDH1B1, ALDH2, ALDH5A1, ALDOA, ALDOB, ALDOC, ALG2, ALKBH5, ANK2, ANKRD17, ANP32A, ANP32B, ANXA11, ANXA2, ANXA4, ANXA5, AP3D1, AP3S1, APEH, APEX1, API5, APMAP, APOOL, APRT, ARCN1, ARF1, ARF3, ARF4, ARF5, ARGLU1, ARHGAP4, ARHGDIA, ARHGDIB, ARHGEF1, ARHGEF17, ARHGEF2, ARID1A, ARL3, ARL6IP5, ARPC2, ARPC5, ASNS, ATAD2, ATAD3A, ATAD3B, ATF1, ATIC, ATL3, ATP1A1, ATP1B3, ATP2A2, ATP2A3, ATP5F1A, ATP5F1B, ATP5F1C, ATP5F1D, ATP5IF1, ATP5ME, ATP5MG, ATP5PB, ATP5PD, ATP5PF, ATP5PO, ATXN10, ATXN2L, B2M, BAG2, BANF1, BAP1, BASP1, BAX, BAZ1B, BBS9, BCAP31, BCAS2, BCCIP, BCL11A, BCL7A, BCLAF1, BLVRA, BMS1, BOD1, BOD1L1, BOLA2B, BPTF, BRI3BP, BSG, BST2, BTF3, BTF3L4, BUB3, BYSL, C11orf58, C19orf25, C1QBP, C1orf52, CAB39, CACYBP, CAD, CALM1, CALM2, CALM3, CALR, CALU, CAND1, CANX, CAP1, CAPG, CAPRIN1, CAPZA1, CAPZA2, CAPZB, CARHSP1, CAST, CBX3, CBX8, CCAR1, CCAR2, CCDC124, CCDC17, CCDC47, CCDC6, CCDC86, CCNB1, CCNK, CCNL1, CCT2, CCT3, CCT4, CCT5, CCT6A, CCT7, CCT8, CD22, CD2AP, CD2BP2, CD38, CD74, CD79A, CD81, CD99, CDC42, CDC42SE2, CDC5L, CDC73, CDK12, CDK5, CDK5RAP3, CDK6, CDKN2AIP, CDV3, CEBPZ, CENPC, CENPV, CFL1, CGGBP1, CHAF1A, CHCHD2, CHCHD3, CHD4, CHD8, CHERP, CHMP4A, CHMP4B, CHMP5, CHORDC1, CHTF18, CIAPIN1, CIRBP, CKAP4, CKAP5, CLASP2, CLIC1, CLIC4, CLIP1, CLIP2, CLPP, CLPX, CLTA, CLTB, CLTC, CMAS, CMC1, CMPK1, CNBP, CNDP2, CNN2, CNOT2, CNP, COA3, COA4, COA6, COMMD9, COPB2, COPS3, COPS8, COQ9, COTL1, COX17, COX4I1, COX5A, COX5B, COX6A1, COX6C, COX7A2, CPSF6, CPSF7, CREB1, CREM, CRIP1, CRKL, CROCC, CS, CSE1L, CSK, CSNK2A1, CSNK2A2, CSNK2B, CSRP1, CSTF2, CSTF3, CTNNBL1, CTPS1, CTPS2, CTSZ, CTTN, CUX1, CWC15, CYB5B, CYB5R1, CYBA, CYBB, CYC1, CYFIP2, CYP51A1, CYRIB, DAP3, DARS1, DAZAP1, DBI, DBN1, DBNL, DCAF13, DCAF7, DCTN1, DCTN2, DCUN1D1, DCXR, DDAH1, DDB1, DDOST, DDRGK1, DDX1, DDX10, DDX17, DDX18, DDX19A, DDX19B, DDX21, DDX23, DDX24, DDX27, DDX3X, DDX42, DDX46, DDX47, DDX50, DDX6, DECR1, DEK, DFFA, DHPS, DHX15, DHX30, DHX38, DHX9, DIAPH1, DIDO1, DIP2B, DKC1, DLAT, DLD, DLST, DNAH1, DNAJA1, DNAJA2, DNAJB1, DNAJB11, DNAJC2, DNAJC7, DNAJC8, DNAJC9, DNM1, DNM1L, DNM2, DNMT1, DNPH1, DNTTIP2, DOCK8, DOK3, DPF2, DPP3, DPY30, DR1, DTD1, DUT, DYNC1H1, DYNC1I2, DYNC1LI1, DYNLL1, DYNLRB1, ECH1, ECHS1, EDC4, EDF1, EEF1B2, EEF1D, EFTUD2, EGLN1, EHD4, EIF1, EIF1AX, EIF2A, EIF2AK2, EIF2B4, EIF2S1, EIF2S2, EIF2S3, EIF3A, EIF3B, EIF3D, EIF3F, EIF3G, EIF3H, EIF3I, EIF3J, EIF3L, EIF3M, EIF4A3, EIF4B, EIF4H, EIF5, EIF5A, EIF5A2, EIF5AL1, EIF5B, EIF6, ELAVL1, ELF1, ELF4, ELOA, EMD, EMG1, ENO1, ENO2, ENOPH1, ENSA, ENY2, EPB41L1, EPB41L2, EPRS1, EPS15L1, ERH, ERP29, ERP44, ESF1, ETF1, ETFA, ETFB, EVL, EWSR1, EXOSC10, EXOSC2, EXOSC5, EXOSC6, EZR, FABP5, FAHD2A, FAHD2B, FAM114A2, FARSA, FARSB, FAS, FASN, FAU, FBL, FBXO7, FCRL1, FCRLA, FDFT1, FEN1, FH, FHOD1, FIGNL1, FIP1L1, FIS1, FKBP2, FKBP3, FKBP4, FOXP1, FTSJ3, FUBP1, FUBP3, FUS, FXR1, G3BP1, G3BP2, G6PD, GALK1, GANAB, GART, GATAD2A, GATAD2B, GATD3, GCN1, GDI1, GDI2, GEMIN5, GFM1, GFPT1, GGA1, GGA3, GGCT, GINS3, GLMN, GLO1, GLOD4, GLRX, GLRX3, GLRX5, GLS, GLTP, GLUD1, GLUD2, GLYR1, GMFB, GMPS, GNAI2, GNAI3, GNAS, GNAT2, GNB1, GNB2, GNB4, GNG2, GOLIM4, GORASP2, GOT1, GOT2, GPATCH11, GPI, GPKOW, GPN1, GRB2, GRHPR, GRPEL1, GRSF1, GSPT1, GSPT2, GSTK1, GSTP1, GTF2B, GTF2I, GTF3C5, GTPBP3, H1-10, H1-2, H1-4, H1-5, H2AC11, H2AC12, H2AC13, H2AC14, H2AC15, H2AC16, H2AC17, H2AC18, H2AC20, H2AC21, H2AC4, H2AC6, H2AC8, H2AJ, H2AX, H2AZ1, H2AZ2, H2BC11, H2BC12, H2BC15, H2BC17, H2BC18, H2BC21, H2BC5, H3-3A, H3-3B, H3C10, H3C11, H3C12, H3C13, H3C14, H3C2, H3C8, H4C11, H4C12, H4C15, H4C16, H4C3, H4C4, H4C5, H4C8, H4C9, HACD3, HADH, HADHA, HADHB, HAP1, HARS1, HARS2, HAT1, HAX1, HCFC1, HCLS1, HDAC1, HDAC2, HDGF, HDGFL2, HDHD2, HDLBP, HEATR3, HES1, HFE, HIBADH, HIBCH, HINT1, HINT2, HIP1R, HK2, HLA-A, HLA-B, HLA-C, HM13, HMG20A, HMGB1, HMGB2, HMGB3, HMGCS1, HMGN1, HMGN2, HMGN3, HNRNPA0, HNRNPA1L2, HNRNPA2B1, HNRNPAB, HNRNPC, HNRNPD, HNRNPDL, HNRNPF, HNRNPH1, HNRNPH3, HNRNPK, HNRNPL, HNRNPM, HNRNPR, HNRNPU, HNRNPUL1, HP1BP3, HPCAL1, HPRT1, HSD17B10, HSD17B12, HSD17B4, HSD17B8, HSP90AA1, HSP90AB1, HSPA1A, HSPA1B, HSPA4, HSPA5, HSPA6, HSPA8, HSPA9, HSPD1, HSPH1, HUWE1, HVCN1, HYOU1, IARS1, ICAM2, IDH2, IDH3A, IDH3B, IDI1, IFI16, IFI35, IGF2BP1, IGF2BP2, IGF2BP3, IKZF1, IKZF3, ILF2, ILF3, ILKAP, IMMT, IMP3, IMPA1, IMPDH1, IMPDH2, INPP5D, INPP5E, INTS1, INTS14, INTS7, IQGAP1, IRAG2, ISOC2, ITGB2, ITPA, ITSN2, JCHAIN, JPT1, KARS1, KATNAL2, KCNAB1, KDM1A, KDM3B, KGD4, KHDRBS1, KIF2C, KIF4A, KIF5B, KLF12, KNOP1, KPNA1, KPNA2, KPNA3, KPNA4, KPNB1, KRR1, KTN1, L2HGDH, LAGE3, LAP3, LARP1, LARP4B, LARS1, LASP1, LBR, LDHA, LDHB, LETM1, LIG1, LIG3, LIMD2, LMAN1, LMNB1, LMNB2, LONP1, LPXN, LRP1, LRPPRC, LRRC14B, LRRC47, LRRC59, LRRFIP1, LRWD1, LSM1, LSM14A, LSP1, LTA4H, LTV1, LUC7L3, LYAR, LYPLA1, LYRM7, LYSMD2, MACF1, MACROH2A1, MAFF, MAFK, MAK16, MAN2B1, MANF, MAP2K1, MAP3K13, MAP4, MAP4K4, MAP7D1, MAPK1IP1L, MAPRE1, MAPRE2, MARCKSL1, MARS2, MAT2A, MAT2B, MAVS, MBD2, MBD3, MBD5, MBNL1, MCM2, MCM3, MCM4, MCM5, MCM6, MCM7, MCRIP1, MDC1, MDH1, MDH2, ME2, MECP2, MED15, MED4, MEPCE, MESD, MET, METAP2, MFAP1, MGME1, MICA, MID1, MIF, MKI67, MKKS, MMAB, MORC2, MPG, MPHOSPH10, MRE11, MRPL1, MRPL10, MRPL12, MRPL15, MRPL2, MRPL37, MRPL40, MRPL44, MRPL47, MRPL48, MRPL49, MRPS15, MRPS22, MRPS31, MRPS34, MRPS7, MRRF, MRTO4, MS4A1, MSH2, MSH6, MST1, MTA1, MTA2, MTAP, MTCH2, MTDH, MTHFD1, MTHFD2, MTPN, MTREX, MVD, MX1, MYBBP1A, MYDGF, MYH9, MYL12A, MYL12B, MYL6, MYO1C, MYO1E, MYO1F, NAA50, NACA, NAMPT, NAP1L1, NAP1L4, NAPA, NAPG, NARS1, NASP, NAT10, NBN, NCALD, NCAPG, NCBP2, NCOA5, NCOA6, NCOR1, NDEL1, NDUFA13, NDUFA2, NDUFA5, NDUFA8, NDUFA9, NDUFAF2, NDUFB10, NDUFB9, NDUFS1, NDUFS2, NDUFS3, NDUFV1, NDUFV2, NDUFV3, NEB, NEK8, NEK9, NFATC1, NHLRC2, NHP2, NIP7, NIT1, NLGN4X, NLGN4Y, NNT, NOC2L, NOC3L, NOL6, NOLC1, NONO, NOP16, NOP2, NOP58, NPEPPS, NPLOC4, NPM1, NPM3, NSFL1C, NSUN2, NT5C3A, NTMT1, NUCKS1, NUCLEOLIN, NUDC, NUDT21, NUGGC, NUMA1, NUP133, NUP153, NUP210, NUP214, NUP35, NUP42, NUP50, NUP54, NUP93, NUP98, NUTF2, NXF1, OAT, OGDH, OLA1, OPA1, OSBP, OSBPL8, OSTF1, OTUB1, OXCT1, OXSR1, P4HB, PA2G4, PAAF1, PABPC1, PABPC3, PABPC4, PACSIN1, PAF1, PAFAH1B2, PAFAH1B3, PAICS, PAK2, PANK2, PAPSS1, PARK7, PARP1, PAX5, PCBP1, PCBP2, PCMT1, PCNA, PCNP, PDAP1, PDCD11, PDCD2L, PDCD5, PDCD6IP, PDE12, PDHB, PDHX, PDIA3, PDIA4, PDIA6, PDLIM5, PDS5A, PDS5B, PDXK, PEBP1, PEPD, PES1, PFAS, PFDN1, PFDN2, PFDN4, PFDN5, PFN1, PGAM1, PGAM2, PGAM5, PGAP1, PGD, PGK1, PGRMC1, PGRMC2, PHB1, PHB2, PHF3, PHGDH, PIAS4, PICALM, PIK3AP1, PKM, PLA2G6, PLAA, PLCG2, PLIN3, PLS1, PMPCA, PMPCB, PNN, PNPT1, POGZ, POLDIP3, POLE3, POLE4, POLR1C, POLR1E, POLR1G, POLR2A, POLR2B, POLR2C, POLR2H, POR, POU2F1, POU2F2, PPA1, PPAT, PPIA, PPIB, PPID, PPIF, PPM1A, PPM1B, PPM1G, PPP1CA, PPP1CC, PPP1R10, PPP1R12C, PPP1R2, PPP1R2B, PPP1R7, PPP2CA, PPP2CB, PPP2R1A, PPP4C, PRDX1, PRDX2, PRDX3, PRDX5, PRDX6, PRKCSH, PRKDC, PRMT5, PROX1, PRP4K, PRPF19, PRPF3, PRPF4, PRPF40A, PRPF8, PRPS1, PRPSAP2, PRR3, PSIP1, PSMA1, PSMA6, PSMA7, PSMA8, PSMC1, PSMC2, PSMC3, PSMC4, PSMC5, PSMC6, PSMD1, PSMD11, PSMD12, PSMD2, PSMD3, PSMD4, PSMD6, PSMD7, PSMD9, PSME1, PSME2, PSME3, PSMF1, PSMG1, PSPC1, PTGES3, PTH2, PTPMT1, PTPN1, PTPN6, PTPRC, PTPRCAP, PTRH2, PURB, PWP2, PXMP2, PYCARD, PYCR2, PYGB, PYM1, RAB10, RAB11A, RAB11B, RAB14, RAB1A, RAB1B, RAB21, RAB3GAP2, RAB5C, RAB7A, RAB8A, RAB8B, RAC1, RAC2, RAC3, RACGAP1, RACK1, RAD23A, RAD23B, RAD50, RAE1, RAI1, RALA, RALY, RAN, RANBP1, RANBP2, RANBP3, RANGAP1, RAP1A, RAP1B, RAVER1, RBBP4, RBBP7, RBM10, RBM15, RBM17, RBM19, RBM25, RBM26, RBM28, RBM3, RBM34, RBM39, RBM4B, RBM8A, RBMX, RCC2, RCOR1, REL, REXO4, RFC1, RFC2, RFC4, RFTN1, RHOA, RHOC, RHOG, RNASEH2B, RNF2, RNPS1, ROCK2, RPE, RPF2, RPL10, RPL10A, RPL11, RPL12, RPL13, RPL13A, RPL14, RPL15, RPL18, RPL18A, RPL19, RPL21, RPL22, RPL23, RPL23A, RPL26, RPL26L1, RPL27, RPL27A, RPL28, RPL29, RPL3, RPL30, RPL31, RPL34, RPL35, RPL35A, RPL36, RPL36AL, RPL38, RPL4, RPL5, RPL6, RPL7, RPL7A, RPL7L1, RPL8, RPL9, RPLP0, RPLP1, RPLP2, RPN1, RPRD1A, RPRD1B, RPRD2, RPS11, RPS12, RPS13, RPS14, RPS15, RPS15A, RPS16, RPS17, RPS18, RPS19, RPS2, RPS20, RPS21, RPS23, RPS24, RPS25, RPS26, RPS27, RPS27L, RPS28, RPS29, RPS3, RPS3A, RPS4X, RPS5, RPS6, RPS7, RPS8, RPS9, RPSA, RRBP1, RRM2, RRP1, RRP1B, RRP7A, RRP8, RRP9, RRS1, RSF1, RSL1D1, RTCB, RTN4, RTRAF, RUVBL1, RUVBL2, SAE1, SAFB, SAFB2, SAP130, SAP18, SAR1A, SAR1B, SARNP, SART1, SASH3, SATB1, SCP2, SCRN1, SDHB, SEC22B, SEC23A, SEC24A, SEC24B, SEC24C, SEC61B, SENP7, SERBP1, SERPINB9, SET, SF1, SF3A1, SF3A3, SF3B1, SF3B2, SF3B3, SF3B4, SF3B5, SF3B6, SFN, SFPQ, SFXN1, SH3BGRL, SH3BP1, SHMT2, SIN3A, SKP1, SLBP, SLC16A1, SLC1A5, SLC25A1, SLC25A11, SLC25A12, SLC25A13, SLC25A3, SLC25A5, SLC25A6, SLC3A2, SLC7A5, SLTM, SMAD2, SMAD3, SMAD9, SMAP1, SMARCA4, SMARCA5, SMARCB1, SMARCC1, SMARCC2, SMARCD1, SMARCE1, SMC1A, SMC2, SMC3, SMC4, SMCHD1, SMNDC1, SMS, SMU1, SNAP23, SNAP29, SND1, SNRNP200, SNRNP40, SNRNP70, SNRPA, SNRPA1, SNRPB, SNRPB2, SNRPC, SNRPD1, SNRPD2, SNRPD3, SNRPE, SNU13, SNW1, SNX12, SNX2, SNX3, SNX5, SOD1, SON, SOX5, SP140L, SPAG9, SPTB, SRI, SRP14, SRP19, SRP72, SRPRB, SRRM2, SRRT, SSB, SSBP1, SSR1, SSR4, SSRP1, ST13, STARD9, STAT1, STAU1, STAU2, STIP1, STK4, STOML2, STRAP, STRBP, STRN, STXBP2, SUB1, SUCLA2, SUCLG1, SUGT1, SUMO2, SUMO3, SUMO4, SUPT16H, SUZ12, SWAP70, SYAP1, SYF2, SYMPK, SYNCRIP, SYNE1, TAF15, TAGLN2, TALDO1, TARDBP, TARS1, TBC1D5, TBCA, TBCB, TBCC, TBL2, TCEA1, TCEA2, TCERG1, TCOF1, TCP1, TERF2, TERF2IP, TFAM, TFRC, THOC1, THOC2, THOC6, THRAP3, THUMPD1, TIA1, TIAL1, TIMM13, TIMM44, TIMM50, TIMM8A, TK1, TKFC, TKT, TLN1, TM9SF1, TMA7, TMED4, TMEM109, TMOD2, TMOD3, TMPO, TMSB10, TMSB4X, TMX1, TNPO1, TNS3, TOLLIP, TOMM22, TOMM34, TOMM70, TOP1, TOP2A, TOP2B, TOR1AIP1, TP53BP1, TPD52, TPD52L2, TPI1, TPM2, TPM3, TPM4, TPP1, TPP2, TPR, TPT1, TRA2B, TRAP1, TRIM28, TRIM4, TRIR, TRIT1, TRMT112, TRMT5, TSFM, TSLIG3A, TSLIG3B, TTC1, TTN, TUBA1A, TUBA1B, TUBA1C, TUBA3D, TUBA4A, TUBB, TUBB6, TUBB8, TXLNG, TXNDC12, TXNDC17, TXNDC9, TXNL1, TXNRD1, U2AF1, U2AF1L4, U2AF2, UBA2, UBA5, UBA52, UBAP2, UBAP2L, UBB, UBC, UBE2C, UBE2G1, UBE2I, UBE2L3, UBE2M, UBE2N, UBE2O, UBE2V2, UBE3A, UBQLN1, UBQLN4, UBR2, UBXN1, UBXN7, UCHL5, UFC1, UGGT1, UGP2, UHRF1, UNC45A, UNC93B1, UPF1, UQCRB, UQCRC1, UQCRC2, UQCRFS1, UQCRH, UQCRQ, USO1, USP14, USP39, USP5, UTP14A, UTP18, UTP4, VAMP2, VAMP3, VAMP8, VAPA, VAPB, VARS1, VARS2, VASP, VAT1, VBP1, VCL, VCP, VDAC1, VDAC2, VPS35, VPS4A, VPS4B, VRK1, WARS1, WAS, WASF2, WASHC2A, WASHC2C, WBP11, WDR1, WDR36, WDR46, WDR5, WIPF1, WTAP, XAB2, XPC, XPNPEP1, XRCC1, XRCC5, XRCC6, XRN2, XTBD1, YARS1, YBX1, YLPM1, YTHDF2, YTHDF3, YWHAB, YWHAE, YWHAG, YWHAH, YWHAQ, YWHAZ, YY1, YY2, ZBP1, ZC3H11A, ZC3H14, ZC3H15, ZC3H18, ZC3H4, ZC3H6, ZC3HAV1, ZCCHC9, ZFR, ZHX2, ZNF22, ZNF318, ZNF326, ZNF592, ZNF638, ZPR1, ZRANB2, ZW10, ZYX
Column: pone.0124638.s007.xlsx-2countsSILACvsAverageRNAseq-Protein_name; pone.0124638.s007.xlsx-2countsSILACvsAverageRNAseq-Gene_symbol

Genes (1180): ABCC1, ABCF1, ABL2, ACADM, ACOT11, ACP5, ACSL3, ACSL5, ACTL6A, ACVR1B, ACY1, ACY3, ADAR, ADARB1, ADD1, ADD3, ADGRE2, ADK, ADPGK, AFF2, AGER, AGPAT1, AGTRAP, AHCYL2, AHI1, AHRR, AKAP13, AKIRIN1, AKT1, ALDH1A1, ALDH1A3, ALDOA, ALDOC, ALG13, ALKBH2, ALOX5AP, AMD1, AMZ2, ANAPC13, ANGPT4, ANK2, ANK3, ANKFY1, ANKRD11, ANKRD12, ANKRD18B, ANKRD44, ANKRD50, ANKS1B, ANKZF1, ANO10, ANO6, ANP32E, ANXA6, AP5M1, APC, API5, APLP2, APOL3, APPL2, ARB2A, ARHGDIA, ARHGEF12, ARHGEF2, ARHGEF38, ARHGEF7, ARID4A, ARL15, ARL5A, ARPC2, ARPC4, ARPP21, ASAP1, ASB7, ASCC1, ASIC3, ASNS, ASTN2, ASXL1, ASXL3, ATAD3A, ATCAY, ATF7IP2, ATG13, ATL1, ATL2, ATN1, ATP10A, ATP1A1, ATP1A3, ATP2C1, ATP5F1A, ATP5MF-PTCD1, ATP5PF, ATP6V0C, ATP6V1E1, ATP6V1H, ATP8B1, ATRN, ATRX, ATXN7, AVPR2, B3GALT5, B4GALT2, B9D1, BACE2, BAG5, BAIAP2, BANK1, BBC3, BBIP1, BCAR1, BCAR3, BCKDHB, BCLAF1, BEST1, BID, BIRC3, BIRC7, BLCAP, BMI1, BORCS8-MEF2B, BRCA1, BRCC3, BRD9, BRF1, BRWD1, BTBD9, C19orf12, C1D, C1QL3, C1orf198, C2, C3orf18, CAB39, CACNA1C, CACNB4, CADM1, CADPS, CALCRL, CALHM2, CALU, CAMKK1, CAMKK2, CAMTA2, CAPN1, CARD8, CASP9, CATSPERQ, CBX5, CCDC120, CCDC186, CCDC39, CCDC73, CCDC85A, CCM2, CCNG1, CCT4, CD101, CD164, CD1D, CD22, CD38, CD59, CD84, CDADC1, CDC42, CDC42SE2, CDK11B, CDK16, CDK17, CDK2AP1, CDK6, CDKN1A, CDV3, CDYL, CELF6, CENPE, CENPL, CEP170, CEP55, CEP85L, CERS6, CERT1, CFAP69, CFL2, CGGBP1, CHCHD10, CHD1L, CHD3, CHEK1, CHL1, CHLSN, CHMP2B, CHMP3, CHPF, CHST11, CHTF8, CIAO2B, CINP, CIRBP, CLCN3, CLCN4, CLCN5, CLEC16A, CLEC18A, CMIP, CMPK2, CMSS1, CMTM3, CNOT1, CNOT4, CNR1, COG5, COG6, COMMD3-BMI1, COMT, COPS8, COX11, CPD, CPEB2, CPEB3, CPSF7, CPT1B, CREB5, CREBRF, CREBZF, CREM, CRTAC1, CRYZ, CSAD, CSNK1E, CSRNP3, CSRP1, CTBP1, CTDP1, CTNND1, CTNND2, CUTA, CUX1, CXCL11, CYB5R3, CYBC1, CYREN, CYS1, DAAM1, DACT3, DAG1, DAXX, DAZAP2, DBNDD1, DCAF17, DCAF4, DCAF8, DCP2, DCTN1, DDR1, DDX39A, DEDD, DEF8, DEK, DEPDC5, DGKZ, DHRS2, DHRS9, DHX36, DHX40, DIAPH3, DICER1, DIDO1, DIP2A, DIS3L, DKK2, DLGAP5, DMD, DMKN, DMPK, DMXL2, DNAAF2, DNAJC25-GNG10, DNAJC7, DNHD1, DNM2, DOCK8, DOK3, DPF1, DPY19L2, DRC8, DTNB, DTX2, DUSP6, DYRK1A, E2F5, ECHDC1, EDEM2, EEF1AKMT3, EEIG1, EGFR, EHD3, EIF3CL, EIF5A, ELF2, ELK3, ELOVL1, ELOVL6, ELP5, EML2, ENAH, ENO1, ENOSF1, ENTREP1, EPB41L1, EPB41L2, EPB41L5, EPS15, ERAP1, ERAP2, ERBIN, ERC1, ERCC6, ETF1, ETS1, EVC, EXD2, EXOC1, EXOC4, EXT2, EZH2, FAM13B, FAM156A, FAM161A, FAM178B, FAM184A, FAM193A, FAM3A, FAM53C, FAT3, FBXO11, FBXO31, FBXO44, FCAR, FCER2, FCRL1, FCRL4, FCRLA, FCRLB, FES, FFAR2, FGD3, FGD6, FGGY, FKBP1A, FKBP5, FKBP7, FLNB, FMN2, FNDC1, FNDC3A, FOXJ3, FOXM1, FOXO3, FOXR2, FSTL5, FTSJ1, FUS, FUT8, FXR1, FYTTD1, G3BP2, GABPB1, GAD2, GALC, GAR1, GAS7, GBA1, GCH1, GDPD1, GEM, GEMIN7, GEN1, GFI1, GFM2, GFOD1, GGA3, GGCX, GHDC, GIGYF2, GIT2, GLT8D1, GLYATL1, GLYCTK, GNAQ, GNAS, GNL3, GOLGA7, GOLGA8B, GOLM1, GPI, GPN1, GPR137, GPR160, GPX1, GRAMD1B, GREB1, GTF2A1, GTF3C2, GTPBP3, GUCY1A1, GUCY2D, GYS1, H2AJ, H4C5, HADH, HCAR3, HCK, HDAC11, HDAC8, HDAC9, HDGF, HDHD5, HECW2, HEMGN, HHEX, HIF1A, HILPDA, HK1, HMMR, HMOX2, HNRNPC, HNRNPK, HNRNPR, HOMER2, HOMER3, HOXA1, HPS4, HPS5, HRK, HSD11B1L, HSPA12B, HSPBP1, HSPE1-MOB4, HTR3A, HYLS1, ICA1, ICA1L, IDS, IFT22, IFT74, IFT80, IGF2BP1, IGSF21, IGSF8, IKBKB, IKBKE, IKZF1, IKZF3, IL17C, IL1B, IL2RG, ILRUN, IMPDH1, IP6K2, IPO8, IRF5, IRF6, ISY1-RAB43, ISYNA1, ITGAD, ITGAV, ITGB1, ITGB6, ITPRIPL1, ITSN2, JDP2, JMJD1C, JPT1, KANSL1, KATNAL1, KCNAB2, KCNG2, KCNH2, KCNIP2, KCNN3, KCTD1, KCTD7, KDM2A, KDM4C, KDM5C, KDM8, KIAA0586, KIAA0930, KLF7, KLHDC3, KMT2A, KNSTRN, KRAS, KTN1, KYAT1, KYNU, L1TD1, LACTB, LANCL1, LARP4, LARP7, LAS1L, LBR, LCMT2, LCOR, LDHA, LDLRAD4, LEF1, LEMD2, LEPROT, LETM2, LGALS1, LIG4, LIMK1, LITAF, LMLN, LMNA, LRP2, LRP8, LRR1, LRRC25, LRRC8D, LRRC8E, LRRFIP1, LRSAM1, LTB4R, LTBP1, LTBP4, LUC7L2, LUZP1, LYPD1, LYRM2, M6PR, MAB21L3, MAFG, MAG, MAN1B1, MANEAL, MAP4K4, MAP6, MAP7D3, MAPK10, MAPK9, MAPKAP1, MARK2, MARK3, MATR3, MAX, MBNL1, MBNL3, MBOAT7, MCFD2, MCL1, MCM7, MCMBP, MCRIP1, MCRS1, MDH1, MEF2C, MELK, MFAP3, MGAT1, MGAT3, MGAT4B, MGLL, MIA2, MIB2, MICAL3, MIEF2, MIF4GD, MINDY4, MIXL1, MLNR, MORF4L2, MPDU1, MPP1, MPPE1, MPST, MRGPRG, MRNIP, MRO, MROH8, MRPL4, MRPL49, MRPL52, MRPL55, MS4A7, MSANTD3, MTFR1L, MTHFD1L, MUTYH, MVK, MXD3, MXI1, MYBL1, MYBPC2, MZF1, NADK, NADK2, NAE1, NAV2, NAXD, NBPF3, NCALD, NCAM1, NCOA4, NCOA6, NCOA7, NCOR2, NDRG1, NDUFAF3, NDUFB5, NDUFC1, NECAP2, NEDD1, NEGR1, NEK1, NEK3, NEK6, NELL1, NF1, NF2, NFAT5, NFATC1, NFATC2, NFE2L2, NFKBIL1, NFU1, NFYC, NIBAN1, NIPA1, NKX2-1, NNT, NOL4L, NOXA1, NPAS3, NPEPL1, NPHP1, NPL, NR3C1, NREP, NRF1, NSD1, NSD2, NSFL1C, NSG2, NT5C, NT5C3A, NT5C3B, NUDT1, NUDT4B, NUP155, NUP93, NUSAP1, NXPE3, NXT2, OAS2, ODF2, OGFRL1, OGG1, OPA1, ORAI2, OSBPL10, OSBPL9, OXR1, OXSM, P2RX4, P2RX5, P2RY12, P4HA1, PACS2, PAICS, PAK4, PALM2AKAP2, PALS1, PAM, PAN2, PANK1, PARP9, PARVG, PASK, PBRM1, PCCA, PCDH11Y, PCDH17, PCDHGA6, PCDHGA7, PCDHGB4, PCDHGC3, PCGF6, PCMT1, PCYT2, PDCD10, PDCD4, PDE2A, PDE4A, PDE4D, PDE7A, PDE8A, PDHX, PDS5A, PEDS1-UBE2V1, PELI2, PEX19, PGAP2, PGM1, PHACTR4, PHB2, PHF8, PHOSPHO2-KLHL23, PIGT, PIH1D2, PIN1, PKM, PKN1, PKP2, PLA2G6, PLAGL1, PLCL2, PLCXD2, PLEC, PLEKHG5, PLEKHM1, PLIN3, PLPP2, PLPP3, PML, PMS1, PNCK, PNPLA8, POC1A, POC1B, POC1B-GALNT4, POGZ, POLR2M, POLR3H, POMT1, POMZP3, POU2F1, POU2F2, POU2F3, POU3F1, PPARD, PPARG, PPFIBP1, PPFIBP2, PPIE, PPM1A, PPM1B, PPP2R1A, PPP2R1B, PPP2R2A, PPP2R5C, PPP2R5D, PPP6R2, PPT1, PPWD1, PQBP1, PRDM2, PREPL, PRKACA, PRKACB, PRKD2, PRMT2, PRMT3, PROM1, PRORP, PROX1, PRPSAP2, PRX, PRXL2B, PSIP1, PSMA3, PSMA8, PSMG3, PTBP1, PTGDR2, PTGR2, PTK2, PTK2B, PTK6, PTPA, PTPN12, PTPN22, PTPRC, PTPRG, PTPRT, PUDP, QTMAN, RAB11A, RAB11FIP3, RAB17, RAB31, RAB40C, RAB42, RAB5B, RAB6A, RAB6D, RABEPK, RABGAP1L, RABL2B, RAD23B, RALY, RALYL, RAP1B, RAPGEF6, RARA, RASGRP2, RASSF1, RASSF2, RASSF5, RASSF6, RASSF7, RBFOX2, RBM10, RBM14-RBM4, RBM18, RBM28, RBM34, RBM39, RBM47, RBMX, RBPJ, RBPMS, RCAN3, RDH11, REL, RGS21, RHBDF2, RHOC, RIOX2, RNF14, RNF146, RNF185, RNF213, RNF38, RNF5, RO60, RPAIN, RPAP3, RPL13, RPL15, RPL17, RPL21, RPL28, RPL31, RPN2, RPS10, RPS10-NUDT3, RPS24, RPS27A, RPS3, RPSA2, RRM2, RRM2B, RTL4, RTN3, RUFY1, RUNX2, RUNX3, RYR2, SAFB, SAMD13, SAMD9L, SANBR, SAR1B, SARDH, SARNP, SATB1, SC5D, SCAF4, SCMH1, SCNN1B, SCP2, SCRN1, SDC1, SDC3, SDCBP, SDR16C5, SEC14L1, SEC24A, SEH1L, SEMA4A, SEMA7A, SERF1A, SERPINI1, SERTAD3, SESN1, SET, SEZ6L2, SF1, SF3B1, SGO1, SGO2, SH2B1, SHMT2, SIGIRR, SIGLEC10, SIGLEC11, SIN3A, SIRPA, SIRT2, SIRT6, SKIL, SLAMF6, SLC12A4, SLC12A6, SLC13A3, SLC19A1, SLC1A4, SLC1A5, SLC23A2, SLC24A1, SLC25A1, SLC25A11, SLC25A24, SLC25A25, SLC25A36, SLC26A1, SLC26A6, SLC30A5, SLC34A3, SLC35A1, SLC43A3, SLC5A5, SLC6A5, SLC9A6, SLIT1, SMAD2, SMARCA4, SMG7, SMIM12, SMIM14, SMIM19, SMIM8, SMIM9, SMN2, SMTN, SMUG1, SNTB1, SNX1, SNX12, SNX3, SNX5, SP100, SP110, SP3, SPAG1, SPAG9, SPECC1, SPECC1L, SPMIP7, SPN, SPTAN1, SPTSSB, SRGAP2B, SRMS, SRP54, SRSF2, SSBP2, SSBP3, SSR4, ST20-MTHFS, ST7L, STAG2, STAT1, STAT3, STAU1, STAU2, STIM2, STK24, STMN1, STOML1, STXBP6, SUCNR1, SUN1, SYBU, SYCE1L, SYNC, SYNCRIP, SYNE2, SYPL1, TADA2A, TAF1, TAF1C, TAOK1, TAP2, TAT, TAX1BP1, TBC1D1, TBC1D5, TBCK, TBL1X, TBPL2, TCAIM, TCF12, TCF4, TCHP, TCP1, TCTN1, TCTN2, TECPR2, TENT2, TENT4B, TES, TFDP2, TFEB, TFG, TGFBR3, TGIF2, THAP4, THOC5, THRA, THSD4, TJP2, TK2, TLCD5, TLE1, TM4SF19, TMBIM6, TMC5, TMCC2, TMED6, TMEM106C, TMEM121B, TMEM184B, TMEM200B, TMEM235, TMEM238, TMEM25, TMEM255A, TMEM37, TMEM54, TMEM65, TMEM91, TNFRSF17, TNFRSF18, TNFSF11, TNFSF13, TNFSF15, TNIP1, TNIP2, TNK2, TNNT1, TNPO3, TNRC6B, TOB1, TOM1, TOM1L2, TP53, TP53BP1, TP73, TPD52L2, TPI1, TPM3, TPM4, TPRA1, TRAF1, TRAF5, TRAPPC13, TRAPPC5, TRAPPC6B, TRIOBP, TRMT1, TRMT10A, TRMT1L, TRMT2B, TRO, TSC2, TSEN2, TSLIG3B, TSPAN3, TTC27, TXNDC16, UACA, UBA5, UBAC2, UBAP2L, UBE2D1, UBE2E1, UBE2E3, UBE2V1, UBQLN1, UBR7, UBXN6, UCHL5, UGP2, UPF2, URI1, USP39, USP44, USP6, USP6NL, UTP14A, UTRN, UXT, VAMP7, VCF2, VDAC1, VEGFA, VEZT, VIPAS39, VIPR2, VPS13A, VPS13C, VPS16, VPS41, VRK2, WASF3, WASHC2C, WDR17, WDR20, WDR62, WDR81, WEE1, WHRN, WIPF1, WRNIP1, WWC3, WWOX, XBP1, XPNPEP1, XRCC3, XRN1, YBEY, YIF1B, YIPF1, YPEL5, YWHAZ, YY1AP1, ZBTB10, ZBTB20, ZBTB21, ZBTB37, ZC3H14, ZDHHC8, ZEB1, ZEB2, ZFAND4, ZFAND6, ZFP36L1, ZFP64, ZFTRAF1, ZFX, ZFYVE1, ZFYVE16, ZFYVE27, ZHX1, ZKSCAN5, ZMIZ2, ZMYM3, ZMYM5, ZNF200, ZNF219, ZNF274, ZNF302, ZNF384, ZNF410, ZNF451, ZNF483, ZNF555, ZNF568, ZNF611, ZNF619, ZNF620, ZNF623, ZNF644, ZNF649, ZNF655, ZNF680, ZNF74, ZNF778, ZNF816, ZNF84, ZNRF2, ZPBP2, ZSWIM8
Column: pone.0124638.s010.xlsx-1vs2-sign-gene
Caption: transcripts and determined that 1557 (6.7%) had a significant fold-change, according to their q-value (**S5 File**)  Isoform-FRT.This file contains the changes in isoform levels in the FRT dataset, first and second biological replicates respectively. Plus the tracking output generated by Cuffdiff.(XLSX)  Click here for additional data file

Paper: PMC4487896 (part 6 of 8)
